Paper: PMC3101798
Source: Rummagene, which extracts columns of genes from supplementary tables. Genes are given as human symbols even where the study used another organism, and not in the table's order.

Column: v1.xml-Table_1-Gene
Genes (5): BAK1, SPRY4, KITLG, DND1, KIT
